Paper: PMC11519431
Gene lists read by software from the paper's tables and supplementary files (Rummagene). Names were converted to human gene symbols, whatever the organism studied; row order is not kept.

Column: mmc4.xlsx-Sheet1-Unnamed_1
Genes (2199): CRTAC1 PNOC H4C2 RPS20 PRSS8 HEPN1 SERPING1 PDE10A LENG8 DAB1 FZD5 LHX5 TFR2 SYNGR2 CENPE EEPD1 DLL1 STK17A PAQR6 CPT1A DAP SLIT2 MMD2 PPP2R2C THBS1 HCRTR2 ITPKA CDHR1 FBLN5 TREM2 GRP CAVIN2 CDK6 CRB2 UNCX TPD52L1 SGO1 SLC39A14 SIX2 RXRG SRPX ANXA5 PTPRK PRSS12 DRC7 ZIM2 SKOR2 VWA5B2 RIDA HADHB TCF7L1 PTK2B SEMA5A FAM162A CLEC14A GSTT1 MYL12A AMBN SLC1A6 HSD11B2 TPM2 TMEM215 HDC AGT SLC2A5 ALDH6A1 ADGRF5 EMP1 ZMAT4 EGFR TMEM178A NHERF1 ACTA2 CX3CL1 ARPP21 WNT8B FZD10 HP ADRA2A A2M ECE1 NBL1 FGF5 CDC25A GRIN1 SH3GL2 GINS1 NNAT DUSP10 TROAP NRARP RBM47 NID1 KCTD8 WSCD1 THSD7A CPZ ANXA1 BTG2 SLC7A10 NR1D1 PLEKHO2 NRGN LAPTM5 DMBX1 SRM TRPC3 ALDH2 DRC1 PRKCG TEAD2 TIMP3 CENPW MCM10 IFI27L2 HMOX1 ETV5 KLHDC8A VWF GLUD1 PEA15 ZNF385A CDC42EP1 NKAIN2 AGTRAP DNAAF3 SDS SCUBE1 DCC FAXDC2 MEPE NHLH2 GABRG1 ECE2 TNS3 HELLS RARRES2 LMNB1 PCDH10 WNT4 CLU NEK7 SLC12A7 PKIB GPRC5B GABRD UAP1L1 C1R DOC2A DBNDD2 AEBP1 EPO SOCS3 TMEM204 SP5 MATN4 CDH18 RBP4 ZIC3 WDR38 SYT17 ERMN ACTL6A PGM1 JUNB KIF4B MFAP4 CNMD VSNL1 WNT10B EDNRB H1-0 IGFBP4 KCNK1 ZFP36 ZFHX3 NR2F1 FZD8 NUAK2 ITGA6 NR4A3 H2AZ1 CD300A DIO3 ALDH4A1 DIRAS2 SLC23A1 GPR17 MYL3 ITGB4 APOD MC4R SLCO1C1 TNFSF12-TNFSF13 NTNG1 YPEL2 ALDH1A1 HEY1 E2F7 SAPCD2 RAB27B RNASE1 ALCAM SERTAD4 SPHK1 C1QB SPEF1 SEMA5B TCN2 ZDHHC22 CDK5R2 SLC47A1 LYNX1 CHRDL1 ZWINT CRLF1 SLC6A20 GOLGA8B PLEKHB1 AIFM3 LRRC32 DBX2 EPB41L3 BCHE KCNJ13 COL14A1 FAM131C MAL RCAN2 EMILIN3 CH25H FXYD5 RPL39 TIMELESS ADGRV1 GADD45G PMP22 NRP2 E2F1 PTF1A RFTN1 PCNA KCNH3 HMGA2 CYP27A1 PRAP1 CD74 RCAN3 FCGR3A GPX8 HBD VIM FAM216B BTBD3 FOSB RCOR2 GYS1 OIP5 SLF1 CLDN1 PGGHG CENPM COL5A1 STOML3 SMAD6 EPHB3 SYT4 PALM3 TCIRG1 SLC17A7 LAMB1 DEPP1 AFF3 CIMIP1 GALNT18 IGSF21 MEIS2 TMEM144 PDK4 CDH23 HBZ ABCA8 SHC2 PI16 DNAJC12 LHX8 ZCCHC12 IRX4 SPARC MYBL2 SPMIP6 KRT18 GPR22 DLX5 ELOVL1 OLFM1 MOXD1 SATB1 PAX5 ANP32E PRRT1 PARM1 NGEF LAMB2 PDE1B NPPA ALAS2 RHOD CENPA SECTM1 MAG DIRAS3 RNASE6 VWA3A DOCK1 RARB ARID3C SLC35D3 FAM181B CHD7 HSPG2 DYNC1I1 MYL11 VSIG4 TPI1 PLXNB3 FCER1G LGR6 RAB34 CLDN11 SLC47A2 NRP1 WSB1 C5AR1 FTL GLI3 GOLT1A LUM SEZ6 TMEM40 RBPJ WNT3A RGS8 PDLIM1 SOD3 TAGLN KLK10 EHD2 C2CD4C PYGL HBG1 PAPPA2 FLT1 MAP3K5 ADAMTSL2 GUCY1A2 ILDR2 IRX1 SDR16C5 S100A11 SIK1 SOX1 SERPINE1 ANKRD24 SP8 DACT1 KLF15 DEPDC1 CXCL14 KANK2 KLHL1 MFAP2 LMOD1 NDST4 CNTNAP4 SINHCAF SLC6A7 LFNG SLC12A4 IGFBP6 RAC3 MCM4 TNS1 TFAP2C GM2A TYMP GP1BB ISG15 SLC4A4 LGI4 NKAIN4 CHI3L2 GJB6 SLC6A6 QKI CARTPT ST8SIA3 SYNJ2 FOXA1 RCN1 LRRC46 MOBP BOC LYVE1 ACTN2 NPAS1 CIMAP1B ACTC1 PLPP2 MPPED2 NKX6-2 SYN1 MVP SHOX2 NWD1 KCNG1 IFIT1 SOX10 COL25A1 GPR37 PFKP CFAP90 CDC45 MAPKAPK3 CPLX2 PHF21B FAM241A JAM2 NEUROD2 GYG1 TMEM132C TSHZ2 SCARF2 HSPA12A CACNA2D3 AJUBA FBXO2 IQGAP3 PCSK9 MAP1LC3A NTNG2 IGFBP3 CYP26C1 SACK1D NOTCH1 CCL19 RAX EFNB2 COL15A1 KIF19 APCDD1 MATN1 NPPB POU3F2 TGFB2 ZNF367 EFEMP2 DCXR EPHA3 PRSS35 PDZRN3 PAMR1 SLC5A11 ENTREP1 CPNE4 GREM2 TMEM47 SYNPO2 LOXL2 ADHFE1 PMP2 HEPH IKZF1 ITM2B GDA WNT7B CXCL12 CREG2 TOX MXRA8 BTG3 ST18 SOX21 PCOLCE SKAP2 ZFP36L1 TFAP2B GSTA3 EPHA8 ST6GALNAC2 SOSTDC1 DRD2 ATP1B1 RMI2 ROM1 CHST3 AIF1L TEKT1 FZD2 PCSK7 HILPDA STK39 ASIC2 VGF CTHRC1 PHLDA1 ALDOA PLLP GDF10 IGF2 SLCO4A1 ANXA6 SMC2 MRGPRF SLC15A2 CDH8 TSHZ1 HSPA1A NEFM CYRIA F5 SMIM43 FKBP10 NXPH3 IFI27 PDPN PPBP NTS EBF1 COL6A1 CA10 SH3RF1 AGAP1 INMT WFS1 TK1 HBA2 SOHLH1 MS4A8 CENPQ CDCA2 FOXP1 SPAG6 ARC CALML3 SULF2 NEUROG2 SOWAHA CAPS PLXNA2 LDHA CAMK2B SKA1 F13A1 ADCY1 OGN MCM7 AIF1 BLVRB CASKIN1 NHERF2 HHATL TCF3 COL4A2 RGMB TAPBP ACKR3 CIMAP3 ZNF692 TACC3 PTGER3 ALDH1L1 LY96 ALX1 SLC6A11 PON2 APOL4 GYPA KIF26A PHYHD1 ICAM2 PRR35 TSPAN9 MT1G MOB3B FUT1 TAP1 C1orf115 DAAM2 GUCY1B1 TTC9B SLC11A1 MYL1 TSPO STON1-GTF2A1L LYN PEX5L PMCH MDK TSHZ3 GRAMD2B CPNE9 BAG3 TEKT4 SKOR1 PAX2 SFXN5 LMX1B MYH11 RBP1 FEZF1 PLVAP LRRC17 FXYD1 DIO2 PCP4L1 CCN2 PRIMA1 MBP TNC IGF2BP1 ME1 NRN1L CXCL16 SPARCL1 FOLR1 CAV1 RSPO1 CD22 SEMA3E PDGFRB RAB8B RBBP8 CALCB APC KIFC2 FGF19 PLOD1 PRELP NPY PAK6 H3C8 CCDC88C WIF1 TESC CNTN5 PCDH17 ELN HLA-A FEZF2 ZIC4 MFNG ZDHHC11B BNIP3 OLIG2 FBXO5 HNMT CACHD1 LDHD PROB1 SPATS1 OPRK1 FANCI TM4SF1 GPX3 EVA1B GSX2 TRPV4 CDH9 TINAGL1 BMP7 EML1 ICAM1 NAGS SHCBP1 HLA-DPA1 SRPK3 COLEC12 RFTN2 SLC39A12 EFHD2 TGIF2 SLC4A2 HS3ST4 RPL9 KCNA5 SMO DOCK6 SRARP DDIT3 ZIC5 BACH2 BARHL2 SSTR2 FLRT3 VWA3B HTR1A PDZRN4 GFAP HMMR FN1 PGAM2 LRP4 GFRA1 ASCL1 CALB1 ANP32B BOK CDS1 MT1X EPHA4 NFIX MRPL41 MMP17 SYT9 SCN1B TUBA4A ASS1 SPINT1 RASSF4 EN1 ASPA CREB3L1 TMEM123 B3GALT2 STK32B VEPH1 COL9A3 OTX2 LRRN3 MYH9 CAPSL STON1 METRN CCDC33 CHST1 PPP1R1B PFKFB3 TMX1 TMBIM1 LOXL1 RAB26 KRT31 TSC22D4 HBE1 CCNL2 AKAP7 GPR149 MCM5 PELI2 ITGA5 CDCA7L CFAP52 VRK1 MYL9 NXPH4 ARRDC3 RAB3B ATAD2 FBXL16 B3GLCT SLC7A5 COL5A2 CACNG8 C22orf42 PTN CD248 ZNF536 BHLHE41 C1QL3 DUSP16 CD5L XPR1 PCP2 CPLX3 RAD54L ACSBG1 DDAH1 IRX3 CALY RRM1 IRF9 SORBS3 FAT1 ESPN DDN LRATD2 TIMP1 TCF7L2 RASL11B PRODH GEM C7orf57 NPTX1 CACNA1I PTER PRND ALDOC NAB1 SFRP1 LRIG3 LGALS14 ISLR BGN BARHL1 PPP1R14C VAMP5 RSPH1 FZD7 RGS4 PTH2 PCSK1N RELN COL4A5 GNG11 GNG5 HBM ENTPD3 NOTCH2 CDKN1C SAMD5 CYBA CRYAB LIMS2 SELE VSTM2L CA11 PGM2L1 APOC1 PRR18 ATOH1 TFAP2A ZFHX4 CPNE7 INSM1 PGM5 WFIKKN2 MAOA VIP CFAP126 SEMA3G SLC1A2 BHLHE22 NR4A2 IL32 NECAB1 BCAM UHRF1 ACAA2 ORAI3 LTBP1 MGST1 LMNB2 AVP TP53I13 ADGRB1 TMPRSS5 CFAP77 RRAS ZFP36L2 CFH TMEFF2 SMIM29 NKX2-1 SYNPR WLS LAPTM4B LMO7 TRIB2 B3GNT2 UBE2S SYNGR3 TTR HTR2C LCAT KISS1R PAM DLX6 GMPR GALNT5 PIRT CCND2 NFIA TGFA CPXM2 FAM89A PRDM13 HCST HES5 AKT3 DPP7 HMGN2 FGF1 TP53 CXXC4 DRD3 CPNE8 SULT1E1 BBLN ADCY8 ARHGAP11A NPB HSD17B6 MOG RPRML GNRH1 DDIT4L EPHA2 H2AC20 LDLRAD2 SPAG4 ENTPD2 MYH3 GNG8 CXCR4 FAM111B NPTX2 INF2 TSPAN33 PBX3 HSPB6 MRC2 CNPY1 CMTM5 AHSP JUND H2AX OAF PCDH20 GPC3 GRIK1 EZR RSPO3 HAMP ADAMTS1 CDC20B OTX1 ARID5A CTSK LMX1A BDNF SAT1 CST3 CDO1 NANOS3 HSPB8 COL3A1 VEGFA HBG2 GASK1B HIGD1B TENM2 LITAF ESRRB RTBDN QRFPR BRS3 MT3 CDK18 SRGN AK7 ABCG2 ENOSF1 MT1M PXDC1 GPR4 FGFRL1 EBF2 CDC6 UNC5C PLA2G5 CLDN5 CTXN3 CHD5 C1QTNF5 PLCD3 CHAD ACSS1 OLIG1 GPR156 PENK NTRK2 SALL3 RSPO4 DUSP1 CYP1B1 LHPP KLF2 CA8 LHX9 ASAP3 PLAAT3 SLC4A10 VSTM2B EPYC HS6ST2 CNN2 IFITM1 SPTSSB IGFBP5 MTFP1 LHX2 CCN1 COL2A1 MMP14 FCGRT CNP DUSP6 SYBU GINS2 SLC25A48 MYBPC1 KCNK12 S100A13 RAI14 ABCA4 BRCA1 MID1 ADM EFEMP1 CA14 ADGRG1 RAPGEFL1 PTTG2 SLC2A1 ANOS1 CCDC170 GABRA1 ITGA11 CNN3 HSD17B14 GLI2 TGFBR2 SYNE2 NDE1 PITPNM3 PSMB8 PLS3 RHAG SULF1 EXO1 SERPINH1 FSTL1 SHFL POU3F1 UST FAT3 OLFML3 ARX S100B CCDC8 DMRTA2 GOLGA8A HOPX STX1A ZNF503 PLCD1 ST6GALNAC1 HLA-C CNN1 ACADS MAB21L2 LGALS3 ICAM5 ANGPTL4 NOS1 GNAL ANGPTL2 FAM43B CFAP95 KIF17 SAP30 HSPB1 CHN1 NTF3 POSTN LGALS1 SERPINA3 PTBP1 LIPG LZTS1 C11orf87 NEUROD4 SHISA6 EMX1 LMO4 KRT19 TLCD1 PHLDA3 TNFRSF1A CSPG5 BBOX1 DYNLRB2 SOX18 H2BC9 NWD2 UNC13A APLN TAC1 ANKRD9 PDLIM5 SLITRK6 E2F2 MYO10 HLA-DRA ALKAL2 SEMA3C SLC25A18 UBTD1 SLC28A3 LRP10 KLHL32 CTDSP2 POC1A HELT SALL1 BHLHE40 CEBPD NINJ1 DOK5 HK2 PHLPP1 SLC25A37 CSRP1 OCA2 SELENOP GDPD2 ARHGEF6 FAT4 SPOCK2 EBF3 MEF2C MCC TAC3 CNTN6 RAMP3 MFRP DEK ITM2C CHODL GRIK3 CDC42EP5 SHISA4 RORA INHBB DRD1 NT5E GPC4 CCDC78 SERPINF1 HLA-DRB1 GRM7 PPP1R17 CAPG CTSA HLA-B HR MMP28 KCNJ16 LGR4 GNG5B PLXDC2 ABHD3 KAT2B MAB21L1 NPM2 MRAP2 KCNA1 LMO1 FBP2 NPNT ATOH7 AXL RSPO2 PTPRM EN2 PACSIN3 S100A16 TKTL1 VWA1 TICRR KITLG AK5 LGI1 SLC5A5 EZH2 MCM3 ACBD7 ATP1B2 PIK3R1 ENPP2 MAST4 GATA3 ALPL CA2 KLHL13 THRB DYNLT5 SLC13A5 DIPK1C AHCYL1 FGFR2 PHYHIP COL1A1 PARD3 KCNMB1 RORB MSX1 SNCB DLX2 EOMES DUSP23 SLN CSF1 GAREM1 ETFB NFYA MYORG SNTA1 SLC18A3 SLC16A6 CSRNP1 CFAP144 EMP2 HSPA1B C1QTNF1 MERTK TNFRSF25 WFDC1 SYT6 CRACDL IFITM2 TP53I3 C1orf53 FSTL5 PSD SLC22A8 TMOD1 VAT1L CPXM1 NEDD1 DLK1 SERPINB6 PPL TEAD1 PLBD1 CELSR1 CIB1 SGMS2 ITGB5 PPIC GLUL COLEC11 CPLX4 OLIG3 PPM1L HLA-F CFAP276 PCLAF OPCML IL34 FBLN2 MRO OMG PTPRT GPRIN3 TPCN1 RLBP1 CHRD TMEM176B CFAP141 AUTS2 SOX14 PAQR8 CLMB RND2 SLC6A1 TUBA8 IL13RA1 TMEM35B ZIC2 POLD1 CLMP RAB3C ACVRL1 C1QTNF4 OMD F3 MSTN ITGA7 PRPH MSI1 SH2D5 DOK6 BCL11B NDNF EMILIN1 FILIP1L PRL GRIA4 MYO5B UGT2A1 CLDN10 SDC1 DEGS2 THBS2 RNASEH2A AOC3 ENHO SPATA18 ARHGAP36 NEUROG1 COL4A6 TMT1B ABLIM1 COL9A1 BRIP1 FBLN1 TFAP2D CXCL1 SYNGR4 SYNDIG1L CABLES1 LY6H CDH15 ID1 PLEC RNF220 GDF15 IER3 PTTG1IP TGFB3 PYDC1 TLN1 ODAD1 TAGLN2 KLHL4 COL11A1 PALLD IL4R LMO2 RANBP3L PPM1J MMP2 TMEM98 RHBDL1 JAM3 SCRG1 SCARA3 SMC4 SSTR1 MND1 QPRT FAT2 RIT2 MT1E E2F8 C1QL2 ACTG2 APLNR ZBTB18 DEFA5 DTNA RGS1 TNFSF12 TPBG MAP7 HEY2 STRIP2 PROKR2 CA1 RPRM RNF152 HAP1 DES SDC4 CXCL8 DLX1 MMRN2 TMEM88 PVALB ABTB2 CHDH GREM1 CBLN4 APOC4 NFE2L2 CCND1 FOXD3 PEBP4 CENPS-CORT PRAG1 CSRNP3 GRIN2D EYA2 LAMA2 EFNB1 CTNNAL1 SFRP5 SLC24A3 DDIT4 NHLH1 ADAMTSL4 DLGAP3 EPHA7 CBLN1 MT1F LHX1 CTAG2 PDLIM3 FST CFAP65 DNER EVX2 ADCYAP1 C1QL4 OSTN WNT2B GPR37L1 KCNE5 CLIC1 HBB LPL RASGRP2 SMOC1 DBX1 AGAP2 TMEM235 MEGF10 NEUROD1 IFI6 NELL2 ATP10A SLC30A3 PLPP3 COL4A1 GPM6B COPZ2 LOX SCUBE2 IRAG1 SMIM3 SYT5 CLDN2 SPP1 BST2 ANKRD63 NDP HES1 PPP1R1A SYNPO IL33 FNDC9 YAP1 VCAM1 RASAL1 FOSL2 BAIAP3 FAM107A CCNO KCTD4 SMOC2 KCNF1 CGNL1 IGFBPL1 S1PR1 MCM6 SYT2 H1-4 ITGB8 PRPS2 CNDP1 RGS5 EGR3 S100A9 TOX2 PLOD2 PLXNA4 CTDSP1 RAMP2 CRABP1 MAOB NPTXR S100A10 SLC2A12 XYLT1 PROX1 CEACAM21 OLFML2B CCK SP9 TMEM59L C1QL1 STOX1 FPR1 LRRC71 CSRP2 NICOL1 CCDC152 PIERCE1 TJP2 SCT DHRS3 PSAT1 ZNF521 HES6 COL6A3 AQP4 CD44 PPP1R3G VAMP3 PDGFRA BCL11A NHLRC4 STON2 EGFL6 LPAR1 EPHB6 ZNF385C OTP SCGB1D2 FABP7 ATP1A2 CBX2 CARNS1 AKAIN1 SLC5A6 CDH5 CXCL10 BCL6 CDH7 LGI3 DACH1 PLSCR4 RASL10A P2RY1 CLEC3B ESRRG INSM2 ADAMTS3 CHAF1A FIBIN EGR1 SEZ6L DUSP5 HAS3 ITPKB NRXN3 NXPH1 PRSS3 MT2A ESPL1 BEAN1 ETNPPL CNIH3 P2RY12 GAD1 CYP4F11 LGALS3BP LRRC10B IFITM3 MSX2 CIMIP2B TNR GNG7 H2BC5 GALNT12 C11orf96 SLC1A5 SAXO4 SAPCD1 AJM1 TMSB15A CDH20 KRT17 ASPN HTRA1 H3C7 MDFI ECI1 GRID2 NACC2 GRIN2C CLIC6 CAMK2A FGFR3 MFSD2A IGSF1 PRDM8 FOXJ1 SOX5 ASTN2 C16orf89 CUX2 EFHD1 FSTL4 TUBB6 PLAG1 CLDN19 RAB31 ABCC4 GLUD2 CRYM FOXP2 PBXIP1 PLD5 CARD10 RHBDF1 SV2B CDA CPNE6 HCN2 CASTOR1 TIMP4 SEMA7A PHIP LHX6 MCM2 CYP26B1 GAS2L3 PLP1 DMRTA1 SDSL ALDH1A3 SLC12A5 RPS4Y1 CDT1 LAMP5 PCARE FOXC1 GOLIM4 OTOL1 PPDPFL MEST SORCS1 TGFBI CYBRD1 RAPGEF4 SNCG NPR3 SNCA ROR2 CFAP184 UCN CSAD ATP13A4 NRK CHEK1 GNG3 FA2H CRHR2 ALX4 PLA2G4B FBXL7 IER5 PLTP IFI35 FLNC HPCA RAMP1 KCTD12 GPR88 CAVIN1 S1PR5 STOM SLCO1A2 MYH14 CYP2W1 PDGFD UGT8 NGB DIPK2A PDYN CD9 HBQ1 CALB2 CXCL2 CA12 SLC4A1 FOXH1 COL1A2 DNAI2 KIF1C C1S ENTREP2 PLAT EDN1 TSPAN11 ITPR1 FIGN LRRC3B SLC14A1 CCDC3 ITGA2 MAPK15 ADD3 PODXL CNTNAP1 MEIS1 ITM2A CYGB ZFPM2 DAW1 RGS6 CFAP45 CTSH KLF9 TRH LINGO3 SLITRK2 MYRF MCRIP2 ST8SIA5 IFIT3 SLC6A8 GPNMB EPHX1 TGFB1I1 ANXA3 SLC16A1 PAX6 MCAM COL23A1 NKX2-2 PRRX2 C1QC WEE1 SERPIND1 SHISA2 GBX2 PIPOX TPP1 GGT5 AFDN STK26 COL6A2 NR2F2 EFNA4 NAV2 FAM81A SAXO6 ID3 TRNP1 PDIA2 LYPD1 ZIC1 MLC1 MRTFB ARMC3 HIVEP2 SLC44A3 TMEM72 LAMC1 FOXO1 CYP26A1 CERKL COL8A2 GPC6 S100A8 PILRB LRIG1 CDC25B SIX3 CRH CA4 TTYH1 XAF1 LUZP2 IER2 SPC25 RTP5 NUPR1 CDON LBX1 NID2 CDKN2C OPALIN ZNF423 SLC22A6 H1-2 TRIP6 SEC14L2 FGF11 S100A12 SCGN BAMBI SEPTIN4 CEP55 BCAN FAM222A TMT1A DTL CAPN6 LMO3 CDK2 FAM81B SFRP2 TNFRSF12A GRIN3A ZFP42 NTSR2 HLA-E HSPA2 CD34 TLX3 ZEB2 ATF3 SCOC APOL1 CNTNAP2 COL5A3 RAB20 ENG CLSTN2 PLIN3 SLC52A3 SOX9 ZCCHC24 HBA1 ECRG4 PPP1R14A RCAN1 SIRPA CCDC80 TMEM255A BCAS1 VSIR CENPU SLC16A3 NDRG2 HES4 POU3F4 TPPP3 PHGDH COXFA4L2 CACNG5 ANGPT2 ABCB1 HAPLN1 KCNJ10 ST6GALNAC6 CD4 MYO16 PDE1A ALOX5AP ECEL1 NRIP3 LRRC38 WDR62 CDH13 GPR6 LEF1 SPX PTPN3 CHRM1 ISL1 NTN1 MYOF CD81 ERF CHI3L1 GJD2 CTSV CAMK2N2 KLHL14 LRATD1 HPCAL4 B3GNT9 CRABP2 GAD2 ST6GALNAC5 EMX2 OXT GPR50 CORO6 C2orf72 PLD2 NEGR1 CDCA7 HAGHL RND3 C7 NAP1L1 HASPIN NPAS3 RFX2 GJB1 PI15 WNT5A SERTM1 ABHD4 H3C3 PRSS22 COX4I2 GUCY1A1 CTTNBP2 IGFBP7 FOXP4 DHFR ACHE NKD1 NMB NR4A1 GRM4 CCBE1 SLC4A5 SIAH3 GADD45A AQP1 SLC1A3 CDKN3 NR3C2 SOX3 NQO1 GALNT17 S100A6 FOS HMGCS2 RASGEF1C MN1 MADCAM1 C1QA ABRACL NR2E1 PCP4 GPER1 CD164L2 APOLD1 FOXM1 GPC5 TRIM47 CHRM4 TAFA1 NES WNT11 ABTB3 GJB2 NPY1R BAALC NOTCH3 HS3ST2 ID2 SELENBP1 RASD2 CLXN CHST2 TMEM151A SPATA13 TNFSF13 HEMGN TYROBP CHCHD10 CRYL1 FABP3 SKP2 GADD45B CACNA1G CLEC18A BMP2 CEBPB FEN1 JAG1 H3C11 EPB41L2 KCNIP4 GAS1 CNTN4 ITIH5 NGFR FMOD ACADVL TYMS SLC60A1 CREB5 DMRT3 PACSIN1 FGL2 LRRN1 FAM167A SOX4 ADRA1B B3GNT7 RAD51 B2M ETV4 SKA3 TPPP HRH3 FXYD7 EDN3 CLDN3 CDCA4 SOX8 SORCS2 CRACR2B EVI2A PTH1R PERP SLC5A7 SLC16A12 CHPF DBP GALNT15 RFX4 GALNT9 CHST15 SASH1 APOC2 NCAPD2 DBI MGP AK4 SULT1C4 MET TMEM54 CHRNA2 ROPN1L FHL5 MSN COL18A1 PRKCB ORC1 TTYH2 PRTN3 SLA EMP3 USP1 HSDL2 DEXI PTGDS TIFA CORT RGS16 CDCA5 PPP1R3C RGS11 LIMCH1 H1-5 CBLN2 RGS2 CYP2J2 STT3B MPPED1 GPR39 CDHR4 CDKN1A P4HA1 TNFRSF19 INS-IGF2 MGLL KIFC1 NEUROD6 ARRDC2 TCIM CD14 CFAP73 EPAS1 WNT3 FLNA SIX1 BTBD17 GJA1 CCDC85B SEMA3D SFRP4 IL13RA2 GMNN HEPACAM VEGFB LAMC2 CIP2A SLC13A4 GRN SPOCK3 CBLN3 KRTAP3-2 HOATZ GPR137B INPPL1 C3 TF RXFP1 IFI30 HS6ST3 KLF4 RAD51AP1 SOBP RGCC HIF3A DEPDC1B TGFB1 SLC17A6 HHIP TAMALIN KCNV1 CA9 PLPP4 MFGE8 PYGM APOE HLA-DRB5 SDC2 NEK6 LMAN1L MDGA1 SCG2 PRDM16 LIX1 PLXND1 BARX1 GSX1 ASF1B PLAC9 FGF3 TMEM190 TBR1 PRR29 COX7A1 VASN SST NRN1 GLRA2 S100A1 CCL2 MORN5 ADORA2B TP53INP2 ARHGDIG CD93 TSPAN7 SLC44A2 CD247 EGFL7 PAX3 SLC24A2 CPLX1 ARL6IP6 GATM BSG FOXN4 CYB561 ADIRF IRX5 ID4 NECAB2 TMTC2 TGM2 RASD1 FRZB DUSP4 IQGAP2 DCN RHOC GSN C10orf105 HSPB2 IRX2 ESAM SLC2A4RG SOX2 FBXO32 RASL12 AHNAK PIK3IP1 KCND2 MCHR2 HAPLN2 TNNI3 HEG1 ZMYND10 ASPNAT TIPE3 PILRA SATB2 SHD CADPS2 ASIC4 KLK6 NFIB CHL1 SERPINI1 MATK HOXB3 SCARA5 NFATC4 SLC32A1 MASP1 ELMOD1 JUN PADI2 PLAAT4 CFAP96 RGR CITED4 ITIH2 PAICS CIBAR2 DCT RPL7

Column: mmc8.xlsx-Sheet1-Table_S7_The_differentially_expressed_genes_in_24-day_olanzapine-treated_cerebral_organoid_compared_to_the_control_group_based_on_edgeR_algorithm_Related_to_Figure_5B
Genes (498): ABCC9 TNIK VAT1L LRRC8C SHISA6 ZFHX4 CNTN5 CDH4 SNTG1 KANK1 SCUBE1 FGF9 HDAC9 ICAM1 BIRC7 SLC6A9 SLCO5A1 HEG1 CNGB1 ABCA1 PPFIA2 GALNT18 FGD3 PTPRN NPY5R VWC2 SORCS2 WDR86 SYNDIG1 SLC40A1 TMCC3 PSD2 DMBX1 KLHL2 MFRP EMILIN3 LAMB2 LAMB1 STAT5A SCX PCDH15 MAPK12 RGS16 MITF ADCYAP1R1 SYNPO SCN1B CHL1 COL2A1 ACTL6B IRX3 TGFBR3 CAMK2B RASL11B LAYN SLC23A2 MID1 STEAP1B FAM81A ID4 COL4A3 PPP2R2B FXYD7 ARHGAP10 ADGRD1 ST6GALNAC3 GABRA1 DOC2B CNMD RFTN1 GLRA2 THBS1 ATF3 SLC47A1 ABCA4 WNT3A PTPN13 SLC17A8 GABRE PAQR9 SLC12A5 SYP KAZN NR2E1 GPR149 RIPOR3 TLE4 CNTN4 PRKCQ RNF207 PRSS35 CDH11 ADGRD2 LAMB3 GPC6 AMZ1 ZBTB7C INPP4B WNT9B NSG2 EMID1 C3orf52 KCNMA1 CPVL LIM2 CCN2 SLCO3A1 SPRY1 TPM2 FRAS1 PCP4 KCNH1 TNS3 ELMOD1 DTX1 TRPC4 GDF7 CHRM2 GRIA1 RFPL2 SLC13A2 ARHGAP24 WNT9A DDN WNT3 MYT1L CXCL12 TYR IRX5 OLIG1 CTSC MMP17 FGF18 GLI3 RRBP1 CHD5 DLGAP2 GNRH1 SMOC1 CEMIP2 PLPP3 IGF2 ADAMTS1 PPP2R2C PAK5 TOX2 RSPO2 BHLHE23 WNT1 HOPX VCL PCSK1 PAX7 PTGS1 IGSF21 BMP6 POU2F2 PAWR PNMA5 PTPN5 UNCX NTRK2 PREX1 HSPG2 ADCY2 DPPA4 SLIT1 CYSLTR2 SUSD2 MRC2 CYP27C1 EFNA5 ZSCAN1 GABRA4 KCNJ9 GDF10 NEUROD2 SH3KBP1 CDK6 ROR1 TMEM72 GABRA3 PTGFRN C2orf80 UGT8 TRPV6 P3H2 CHRNA4 CDCA7L TNFRSF10C CSF1R TTC9B KCNK10 KCTD8 DMRTA1 VWC2L CACNA1I BOC SLITRK1 OTX1 PNOC HKDC1 ADAM9 CELF2 ARX FSTL5 CHGB NAV3 FBN2 RNF157 ABLIM3 MOV10L1 NUAK1 PGM5 LINGO1 ZNF469 CNDP1 SP5 STRA6 GRIN2B ARHGAP23 RPE65 MEGF10 C1R DISP1 SCRT2 GRM7 COL4A4 MYH9 JPH3 HORMAD2 NOVA1 MMP14 SDK2 HS6ST3 FGF12 CLYBL MAP3K20 ADRA2C TES IL15 FAM181B GHRHR ASPDH RAB34 SEL1L3 ZDHHC22 LRATD2 SLC1A3 AEBP1 DNM3 TMEM145 SHC3 SPNS2 GEM TULP1 RASGRF2 TACR3 FRMD4B MLLT3 CORIN SGK1 NEGR1 PTBP2 SCN4B TAGLN SULF2 SAMD3 ADAM23 SIX3 DMRT1 RNF112 CCDC80 CRYM ZFP36L2 MYLK RIPOR2 BARHL2 FAM13C PHYHIPL PSD SPTB EN2 ATP2B2 TLE6 RAB38 DSCAML1 CDH13 CAMKV DPF1 MICB SCARF1 PHLDA1 KCNJ5 KIRREL3 SERPINA5 LBH CPXM2 GDAP1L1 DAAM2 SLC4A10 PITPNM3 GRIA2 PDGFA DRD1 SCN5A CAPN6 FEZF2 LRP4 PGAP1 TMTC2 GABRG2 LHX1 LHFPL4 TBR1 TNFRSF14 CRYL1 CADPS2 SHISA3 PKDCC CDK5R1 RAB3A FJX1 LRATD1 CDON IPCEF1 VAMP2 DPEP1 ZIC3 DMRTA2 SALL3 VCAM1 FGFR3 DDR2 SH3RF3 GREB1 GABRG3 TRHDE SGIP1 NCAN MATN2 MPPED1 SUCO DUOXA1 GALNT14 TENM1 SMCO4 DNER HTR2C GPRC5B FAM107A POU3F2 POU3F4 PPP1R1B MEF2C FZD7 NLGN1 SLC32A1 SLC8A1 COL6A2 PRKAR2B IQSEC3 GABRB2 TP73 EVC SEMA3E VSTM2A C22orf42 OSBPL3 TLE2 RFX4 FXYD6 ITGB7 PLS3 CREG2 TRIM67 ELFN2 TSPAN10 GRP ARC COL21A1 LRRTM2 PTH2 PIEZO2 DCUN1D2 SLC7A5 NEDD9 SSC4D ISM2 CFC1 ANGPT1 SYT16 SHROOM3 LHX5 LGI2 PGCKA1 WNT10B EN1 N4BP3 LTBP1 PTCHD1 ANKRD7 FNDC3B PODXL2 HERC6 CMKLR2 GJD2 CLCNKB HAPLN2 DIO3 PATJ SORCS3 GRIK2 PANX2 ESRRB VAX1 TRAM2 TMEM59L IFITM10 PARM1 NPHS1 MAP1LC3C RARRES2 NAV2 CERCAM KLHL5 FGD5 PITX2 ANKRD6 CAMK2A NDNF CLDN5 PCDH19 COLEC12 EPHA5 C4orf54 RGS8 CACNA1D ZNRF3 PALMD NR5A1 DMRT3 KCNJ8 PRDM1 IFI16 TAFA4 RASA4 KREMEN1 RTP5 PLCB1 PRMT8 EMX2 IL13RA2 ARHGAP20 THRA RAB11FIP1 TMEM35A TFPI FLRT2 SEMA3C ZNF503 BACH2 SLC30A10 ACVR1C NOG NID2 CCDC9B ABCA8 TEX15 NTN1 HR TIMP3 ECEL1 HPGD AQP5 RBFOX1 TFR2 NPY1R PLXNA2 FZD2 NR4A2 LYPD1 VSNL1 GPRC5C ABTB3 NPTXR CCDC68 WNT5B SUSD4 TRH TMEM151B GRM2 CDH12 RBM38 MASP1 ENC1 CDO1 PROS1

Column: mmc11.xlsx-Sheet1-Table_S10_The_enrichement_of_olanzapine-responsive_DEGs_to_neuropsychiatric_condition_by_MAGMA_Related_to_Figure_6
Genes (26): WNT3 PSD TRPC4 PLCB1 GNRH1 SH3RF3 EFNA5 LRP4 SIX3 DPEP1 NOVA1 CNTN5 NEGR1 CDH4 DDN CACNA1I ADCY2 RBFOX1 MEF2C CNTN4 SORCS3 MICB LAMB2 CAMKV SGIP1 CDH13
